Gene lists read by software from the paper's tables and supplementary files (Rummagene). Names were converted to human gene symbols, whatever the organism studied; row order is not kept.

Genes (13): A4GALT, AAAS, AAGAB, AARS1, AARS2, AASS, ABAT, ABCA1, ABCA12, ABCA3, ABCA4, ABCB11, ABCB4
Column: Supplementary_material-Suppl.2-s2.docx-0-Gene

Genes (20): ABCB7, ABCC2, ABCC6, ABCC8, ABCC9, ABCD1, ABCD3, ABCD4, ABCG5, ABCG8, ABHD12, ABHD5, ABL1, ACAD8, ACAD9, ACADM, ACADS, ACADSB, ACADVL, ACAN
Column: Supplementary_material-Suppl.2-s2.docx-1-ABCB6

Genes (16): ACAT1, ACD, ACE, ACER3, ACO2, ACOX1, ACOX2, ACP4, ACP5, ACSF3, ACSL4, ACSL6, ACTA1, ACTA2, ACTB, ACTC1
Column: Supplementary_material-Suppl.2-s2.docx-2-Unnamed_0

Genes (24): ACTG1, ACTG2, ACTN1, ACTN2, ACTN4, ACVR1, ACVR1B, ACVR2B, ACVRL1, ACY1, ADA, ADA2, ADAM10, ADAM17, ADAM22, ADAM9, ADAMTS10, ADAMTS13, ADAMTS17, ADAMTS18, ADAMTS2, ADAMTSL2, ADAMTSL4, ADAR
Column: Supplementary_material-Suppl.2-s2.docx-3-Unnamed_0

Genes (25): ADCY1, ADCY5, ADCY6, ADD3, ADGRE2, ADGRG1, ADGRG2, ADGRG6, ADGRV1, ADIPOQ, ADK, ADNP, ADRA2B, ADRB2, ADSL, ADSS1, AEBP1, AFF2, AFF4, AFG3L2, AFP, AGA, AGBL1, AGBL5, AGK
Column: Supplementary_material-Suppl.2-s2.docx-4-ADAT3

Genes (23): AGPAT2, AGPS, AGRN, AGT, AGTR1, AGXT, AHCY, AHDC1, AHI1, AHSG, AICDA, AIFM1, AIMP1, AIMP2, AIP, AIPL1, AIRE, AK1, AK2, AK7, AKAP9, AKR1C2, AKR1D1
Column: Supplementary_material-Suppl.2-s2.docx-5-AGL

Genes (18): AKT2, AKT3, ALAD, ALAS2, ALB, ALDH18A1, ALDH1A3, ALDH2, ALDH3A2, ALDH4A1, ALDH5A1, ALDH6A1, ALDH7A1, ALDOA, ALDOB, ALG1, ALG11, ALG12
Column: Supplementary_material-Suppl.2-s2.docx-6-AKT1

Genes (21): ALG14, ALG2, ALG3, ALG6, ALG8, ALG9, ALMS1, ALOX12B, ALOXE3, ALPK3, ALPL, ALS2, ALX1, ALX3, ALX4, AMACR, AMBN, AMELX, AMER1, AMH, AMHR2
Column: Supplementary_material-Suppl.2-s2.docx-7-ALG13

Genes (27): AMN, AMPD1, AMPD2, AMT, AMTN, ANG, ANGPTL3, ANGPTL4, ANK1, ANK2, ANK3, ANKH, ANKLE2, ANKRD11, ANKRD26, ANKS6, ANLN, ANO10, ANO3, ANO5, ANO6, ANOS1, ANTXR1, ANTXR2, ANXA11, AP1S1, AP1S2
Column: Supplementary_material-Suppl.2-s2.docx-8-AMMECR1

Genes (18): AP3B1, AP3B2, AP3D1, AP4B1, AP4E1, AP4M1, AP4S1, AP5Z1, APC, APC2, APCDD1, APOA1, APOA2, APOA5, APOB, APOC2, APOC3, APOE
Column: Supplementary_material-Suppl.2-s2.docx-9-AP2S1

Genes (24): APP, APRT, APTX, AQP2, AQP5, AR, ARCN1, ARFGEF2, ARG1, ARHGAP26, ARHGAP31, ARHGDIA, ARHGEF10, ARHGEF18, ARHGEF2, ARHGEF6, ARHGEF9, ARID1A, ARID1B, ARID2, ARL13B, ARL2BP, ARL6, COA8
Column: Supplementary_material-Suppl.2-s2.docx-10-Unnamed_0

Genes (25): ARL6IP1, ARMC5, ARMC9, ARNT2, ARPC1B, ARR3, ARSA, ARSB, ARSL, ARV1, ARX, ASAH1, ASB10, ASCC1, ASCL1, ASH1L, ASL, ASNS, ASPA, ASPH, ASPM, ASPSCR1, ASS1, ASXL1, ODAD2
Column: Supplementary_material-Suppl.2-s2.docx-11-Unnamed_0

Genes (22): ASXL2, ASXL3, ATAD1, ATAD3A, ATCAY, ATF6, ATG5, ATIC, ATL1, ATL3, ATM, ATN1, ATOH7, ATP13A2, ATP1A1, ATP1A2, ATP1A3, ATP2A1, ATP2A2, ATP2B3, ATP2C1, ATP5F1A
Column: Supplementary_material-Suppl.2-s2.docx-12-Unnamed_0

Genes (20): ATP5F1E, ATP6AP1, ATP6AP2, ATP6V0A2, ATP6V0A4, ATP6V1A, ATP6V1B1, ATP6V1B2, ATP6V1E1, ATP7A, ATP7B, ATP8A2, ATP8B1, ATPAF2, ATR, ATRX, ATXN1, ATXN10, ATXN2, ATXN3
Column: Supplementary_material-Suppl.2-s2.docx-13-Unnamed_0

Genes (22): AUH, AURKC, AUTS2, AVP, AVPR2, AXIN1, AXIN2, B2M, B3GALNT2, B3GALT6, B3GAT3, B3GLCT, B4GALNT1, B4GALT1, B4GALT7, B4GAT1, B9D1, B9D2, BAAT, BAG3, BANF1, BAP1
Column: Supplementary_material-Suppl.2-s2.docx-14-ATXN7

Genes (23): BBIP1, BBS1, BBS10, BBS12, BBS2, BBS4, BBS5, BBS7, BBS9, BCAP31, BCHE, BCKDHA, BCKDHB, BCKDK, BCL10, BCL11A, BCL11B, BCL2, BCL7A, BCO1, BCOR, BCR, BCS1L
Column: Supplementary_material-Suppl.2-s2.docx-15-BAX

Genes (20): BEAN1, BEST1, BFSP1, BFSP2, BGN, BHLHA9, BICD2, BIN1, BLK, BLM, BLNK, BLOC1S3, BLOC1S6, BLVRA, BMP1, BMP15, BMP2, BMP4, BMPER, BMPR1A
Column: Supplementary_material-Suppl.2-s2.docx-16-Unnamed_0

Genes (13): BMPR1B, BMPR2, BMS1, BOLA3, BPGM, BPTF, BRAF, BRAT1, BRCA1, BRCA2, BRDT, BRF1, BRIP1
Column: Supplementary_material-Suppl.2-s2.docx-17-Unnamed_0

Genes (22): BRWD3, BSCL2, BSND, BTD, BTK, BUB1, BUB1B, C12orf57, C19orf12, C1GALT1C1, C1QA, C1QB, C1QBP, C1QC, C1QTNF5, C1R, C1S, C2, CDIN1, CFAP300, MTRFR, POPDC1
Column: Supplementary_material-Suppl.2-s2.docx-18-BRPF1

Genes (23): C2CD3, C3, C4A, C4B, C5, C6, C7, C8A, C8B, C9, C9orf72, CA12, CA2, CA4, CA5A, CA8, CABP2, CABP4, CFAP298, CFAP418, CPLANE1, ODAPH, PCARE
Column: Supplementary_material-Suppl.2-s2.docx-19-C21orf2

Genes (17): CACNA1B, CACNA1C, CACNA1D, CACNA1F, CACNA1G, CACNA1H, CACNA1S, CACNA2D4, CACNB2, CACNB4, CACNG2, CAD, CALM1, CALM2, CALR, CALR3, CAMK2A
Column: Supplementary_material-Suppl.2-s2.docx-20-CACNA1A

Genes (17): CAMTA1, CANT1, CAPN1, CAPN3, CAPN5, CARD11, CARD14, CARD9, CARS2, CASK, CASP10, CASP14, CASP8, CASQ1, CASQ2, CASR, CAST
Column: Supplementary_material-Suppl.2-s2.docx-21-CAMK2B

Genes (22): CATSPER1, CAV1, CAV3, CAVIN1, CBL, CBS, CBX2, CC2D1A, CC2D2A, CCBE1, CCDC174, CCDC22, CCDC39, CCDC40, CCDC50, CCDC78, CCDC8, DNAAF19, DRC2, ODAD1, ODAD3, VMA22
Column: Supplementary_material-Suppl.2-s2.docx-22-CAT

Genes (25): CCDC88C, CCM2, CCND2, CCNO, CCT5, CD151, CD164, CD19, CD247, CD27, CD2AP, CD320, CD36, CD3D, CD3E, CD3G, CD4, CD40, CD40LG, CD55, CD59, CD79A, CD79B, CD81, CD8A
Column: Supplementary_material-Suppl.2-s2.docx-23-CCDC88A

Genes (20): CDAN1, CDC14A, CDC42, CDC45, CDC6, CDC73, CDCA7, CDH1, CDH11, CDH15, CDH23, CDH3, CDHR1, CDK10, CDK13, CDK5, CDK5RAP2, CDK6, CDKL5, CDKN1B
Column: Supplementary_material-Suppl.2-s2.docx-24-CD96

Genes (20): CDKN2A, CDON, CDSN, CDT1, CEACAM16, CEBPA, CEBPE, CEL, CENPE, CENPF, CEP104, CEP120, CEP135, CEP152, CEP164, CEP19, CEP290, CEP41, CEP55, CPAP
Column: Supplementary_material-Suppl.2-s2.docx-25-CDKN1C

Genes (22): CEP57, CEP63, CEP78, CEP83, CERKL, CERS1, CERS3, CES1, CETP, CFAP43, CFAP44, CFAP53, CFAP69, CFB, CFC1, CFD, CFH, CFHR5, CFI, CFL2, CFP, CFTR
Column: Supplementary_material-Suppl.2-s2.docx-26-Unnamed_0

Genes (21): CHAMP1, CHAT, CHCHD10, CHCHD2, CHD1, CHD2, CHD4, CHD7, CHEK2, CHKB, CHM, CHMP1A, CHMP2B, CHMP4B, CHN1, CHRDL1, CHRM3, CHRNA1, CHRNA2, CHRNA4, CHRNB1
Column: Supplementary_material-Suppl.2-s2.docx-27-Unnamed_0

Genes (21): CHRNB2, CHRND, CHRNE, CHRNG, CHST14, CHST3, CHST6, CHST8, CHSY1, CHUK, CIB2, CIC, CIDEC, CIITA, CISD2, CIT, CITED2, CKAP2L, CLCF1, CLCN1, CLCN2
Column: Supplementary_material-Suppl.2-s2.docx-28-Unnamed_0

Genes (22): CLCN4, CLCN5, CLCN7, CLCNKA, CLCNKB, CLDN1, CLDN10, CLDN14, CLDN16, CLDN19, CLEC7A, CLIC2, CLIC5, CLMP, CLN3, CLN5, CLN6, CLN8, CLP1, CLPB, CLPP, CLPX
Column: Supplementary_material-Suppl.2-s2.docx-29-Unnamed_0

Genes (27): CLTC, CNBP, CNGA1, CNGA3, CNGB1, CNGB3, CNKSR2, CNNM2, CNNM4, CNPY3, CNTN1, CNTN2, CNTNAP1, CNTNAP2, COA5, COA6, COA7, COASY, COCH, COG1, COG2, COG4, COG5, COG6, COG7, COG8, COL10A1
Column: Supplementary_material-Suppl.2-s2.docx-30-CLRN1

Genes (10): COL11A2, COL12A1, COL13A1, COL17A1, COL18A1, COL1A1, COL1A2, COL25A1, COL27A1, COL2A1
Column: Supplementary_material-Suppl.2-s2.docx-31-COL11A1

Genes (12): CERT1, COL3A1, COL4A1, COL4A2, COL4A3, COL4A4, COL4A5, COL4A6, COL5A1, COL5A2, COL6A1, COL6A2
Column: Supplementary_material-Suppl.2-s2.docx-32-Unnamed_0

Genes (17): COL7A1, COL8A2, COL9A1, COL9A2, COL9A3, COLEC10, COLEC11, COLQ, COMP, COPB2, COQ2, COQ4, COQ6, COQ7, COQ8A, COQ8B, COQ9
Column: Supplementary_material-Suppl.2-s2.docx-33-COL6A3

Genes (21): CORO1A, COX10, COX14, COX15, COX20, COX4I2, COX6A1, COX6B1, COX7B, COX8A, CP, CPA6, CPAMD8, CPLX1, CPN1, CPOX, CPS1, CPT1A, CPT1C, CPT2, CR2
Column: Supplementary_material-Suppl.2-s2.docx-34-CORIN

Genes (25): CRAT, CRB1, CRB2, CRBN, CREB1, CREB3L1, CREBBP, CRELD1, CRIPT, CRLF1, CRTAP, CRTC1, CRX, CRYAA, CRYAB, CRYBA1, CRYBA2, CRYBA4, CRYBB1, CRYBB2, CRYBB3, CRYGB, CRYGC, CRYGD, CRYGS
Column: Supplementary_material-Suppl.2-s2.docx-35-CRADD

Genes (21): CSF1R, CSF2RA, CSF2RB, CSF3R, CSNK1D, CSNK2A1, CSPP1, CSRP3, CST3, CSTA, CSTB, CTBP1, CTC1, CTCF, CTDP1, CTH, CTHRC1, CTLA4, CTNNA1, CTNNA3, CTNNB1
Column: Supplementary_material-Suppl.2-s2.docx-36-CRYM

Genes (24): CTNND1, CTNS, CTPS1, CTSA, CTSC, CTSD, CTSF, CTSK, CUBN, CUL3, CUL4B, CUL7, CWC27, CWF19L1, CXCR4, CYB5A, CYB5R3, CYBA, CYBB, CYC1, CYCS, CYFIP2, CYLD, STEEP1
Column: Supplementary_material-Suppl.2-s2.docx-37-Unnamed_0

Genes (18): CYP11A1, CYP11B1, CYP11B2, CYP17A1, CYP19A1, CYP1B1, CYP21A2, CYP24A1, CYP26B1, CYP26C1, CYP27A1, CYP27B1, CYP2A6, CYP2B6, CYP2C19, CYP2C9, CYP2R1, CYP2U1
Column: Supplementary_material-Suppl.2-s2.docx-38-Unnamed_0

Genes (20): CYP4V2, CYP7B1, D2HGDH, DAB1, DACT1, DAG1, DARS1, DARS2, DBH, DBT, DCAF17, DCAF8, DCC, DCDC2, DCHS1, DCLRE1C, DCN, DCPS, DCTN1, DCX
Column: Supplementary_material-Suppl.2-s2.docx-39-CYP4F22

Genes (23): DDC, DDHD1, DDHD2, DDOST, DDR2, DDRGK1, DDX11, DDX3X, DDX59, DEAF1, DENND5A, DEPDC5, DES, DGAT1, DGKE, DGUOK, DHCR24, DHCR7, DHDDS, DHFR, GSDME, PJVK, RIGI
Column: Supplementary_material-Suppl.2-s2.docx-40-DDB2

Genes (25): DHODH, DHTKD1, DHX30, DIABLO, DIAPH1, DIAPH2, DIAPH3, DICER1, DIP2B, DIS3L2, DKC1, DLAT, DLC1, DLD, DLG3, DLL3, DLL4, DLX3, DLX4, DLX5, DMD, DMGDH, DMP1, DMPK, DMXL2
Column: Supplementary_material-Suppl.2-s2.docx-41-DHH

Genes (27): DNA2, DNAAF1, DNAAF2, DNAAF3, DNAAF4, DNAAF5, DNAH1, DNAH11, DNAH5, DNAI1, DNAI2, DNAJB11, DNAJB13, DNAJB2, DNAJB6, DNAJC12, DNAJC19, DNAJC21, DNAJC3, DNAJC5, DNAJC6, DNAL1, DNAL4, DNASE1L3, DNM1, DNM1L, DNM2
Column: Supplementary_material-Suppl.2-s2.docx-42-Unnamed_0

Genes (23): DNMT1, DNMT3A, DNMT3B, DOCK2, DOCK6, DOCK7, DOCK8, DOK7, DOLK, DONSON, DPAGT1, DPF2, DPH1, DPM1, DPM2, DPM3, DPP6, DPY19L2, DPYD, DPYS, DRAM2, DRC1, DRD4
Column: Supplementary_material-Suppl.2-s2.docx-43-Unnamed_0

Genes (18): DSC2, DSC3, DSE, DSG1, DSG2, DSG4, DSP, DSPP, DST, DSTYK, DTNA, DTNBP1, DUOX2, DUOXA2, DUSP6, DVL1, DVL3, DYM
Column: Supplementary_material-Suppl.2-s2.docx-44-Unnamed_0

Genes (19): DYNC2H1, DYNC2LI1, DYRK1A, DYRK1B, DYSF, DZIP1L, EARS2, EBF3, EBP, ECE1, ECEL1, ECHS1, ECM1, EDA, EDAR, EDARADD, EDC3, EDN1, EDN3
Column: Supplementary_material-Suppl.2-s2.docx-45-DYNC1H1

Genes (21): EDNRB, EED, EEF1A2, EEF2, EFEMP1, EFEMP2, EFL1, EFNB1, EFTUD2, EGF, EGFR, EGLN1, EGR2, EHHADH, EHMT1, EIF2AK3, EIF2AK4, EIF2B1, EIF2B2, EIF2B3, EIF2B4
Column: Supplementary_material-Suppl.2-s2.docx-46-EDNRA

Genes (22): EIF2S3, EIF4A3, ELAC2, ELANE, ELMO2, ELMOD3, ELN, ELOVL4, ELOVL5, ELP1, ELP2, ELP4, EMC1, EMD, EMG1, EML1, EMP2, EMX2, ENAM, ENG, ENO3, ENPP1
Column: Supplementary_material-Suppl.2-s2.docx-47-EIF2B5

Genes (23): EOGT, EP300, EPAS1, EPB41, EPB41L1, EPB42, EPCAM, EPG5, EPHA2, EPHX1, EPM2A, EPO, EPRS1, EPS8, EPS8L2, ERAL1, ERBB2, ERBB3, ERBB4, ERCC1, ERCC2, ERCC3, ERCC4
Column: Supplementary_material-Suppl.2-s2.docx-48-ENTPD1

Genes (15): ERCC5, ERCC6, ERCC6L2, ERCC8, ERF, ERGIC1, ERLIN1, ERLIN2, ERMARD, ESCO2, ESPN, ESR1, ESRP1, ESRRB, ETFA
Column: Supplementary_material-Suppl.2-s2.docx-49-Unnamed_0

Genes (21): ETFDH, ETHE1, ETV6, EVC, EVC2, EWSR1, EXOSC2, EXOSC3, EXOSC8, EXOSC9, EXPH5, EXT1, EXT2, EXTL3, EYA1, EYA4, EYS, EZH2, F10, F11, F12
Column: Supplementary_material-Suppl.2-s2.docx-50-ETFB

Genes (15): F13B, F2, F5, F7, F8, F9, FA2H, FADD, FAH, FAM111A, FAM111B, FAM161A, FAM20A, FAM20C, HYCC1
Column: Supplementary_material-Suppl.2-s2.docx-51-F13A1

Genes (22): CCNQ, FAN1, FANCA, FANCB, FANCC, FANCD2, FANCE, FANCF, FANCG, FANCI, FANCL, FAR1, FARS2, FARSB, FAS, FASLG, FASTKD2, FAT2, FAT4, FBLN5, FBN1, SACK1H
Column: Supplementary_material-Suppl.2-s2.docx-52-FAM46A

Genes (22): FBN2, FBP1, FBXL4, FBXO31, FBXO38, FBXO7, FCGR3A, FCGR3B, FCN3, FDPS, FDXR, FECH, FERMT1, FERMT3, FEZF1, FGA, FGB, FGD1, FGD4, FGF10, FGF12, FGF14
Column: Supplementary_material-Suppl.2-s2.docx-53-Unnamed_0

Genes (10): FGF17, FGF20, FGF23, FGF3, FGF5, FGF8, FGF9, FGFR1, FGFR2, FGFR3
Column: Supplementary_material-Suppl.2-s2.docx-54-FGF16

Genes (9): FGG, FH, FHL1, FIBP, FIG4, FIGLA, FKBP10, FKBP14, FKRP
Column: Supplementary_material-Suppl.2-s2.docx-55-Unnamed_0

Genes (10): FLAD1, FLCN, FLG, FLG2, FLI1, FLNA, FLNB, FLNC, FLRT3, FLT3
Column: Supplementary_material-Suppl.2-s2.docx-56-FKTN

Genes (21): FLT4, FLVCR1, FLVCR2, FMN2, FMO3, FMR1, FN1, FOLR1, FOXC1, FOXC2, FOXE1, FOXE3, FOXF1, FOXG1, FOXI1, FOXL2, FOXN1, FOXO1, FOXP1, FOXP2, FOXP3
Column: Supplementary_material-Suppl.2-s2.docx-57-Unnamed_0

Genes (22): FOXRED1, FRAS1, FREM1, FREM2, FRMD4A, FRMD7, FRMPD4, FRRS1L, FSCN2, FSHB, FSHR, FTCD, FTH1, FTL, FTO, FTSJ1, FUCA1, FUS, FUT6, FUT8, FUZ, FXN
Column: Supplementary_material-Suppl.2-s2.docx-58-Unnamed_0

Genes (22): FYB1, FYCO1, FZD4, FZD6, G6PC1, G6PC3, G6PD, GAA, GAB1, GABBR2, GABRA1, GABRB1, GABRB2, GABRB3, GABRG2, GAD1, GAL, GALC, GALE, GALK1, GALNS, GALNT3
Column: Supplementary_material-Suppl.2-s2.docx-59-FXYD2

Genes (14): DRC4, GAMT, GAN, GANAB, GATA1, GATA2, GATA3, GATA4, GATA5, GATA6, GATAD1, GATAD2B, GATM, GBA1
Column: Supplementary_material-Suppl.2-s2.docx-60-GALT

Genes (14): GBA2, GBE1, GCDH, GCH1, GCK, GCLC, GCM2, GCNT2, GCSH, GDAP1, GDF1, GDF2, GDF3, GDF5
Column: Supplementary_material-Suppl.2-s2.docx-61-Unnamed_0

Genes (15): GDF6, GDF9, GDI1, GDNF, GEMIN4, GFAP, GFER, GFI1, GFI1B, GFM1, GFPT1, GGCX, GGT1, GH1, GHR
Column: Supplementary_material-Suppl.2-s2.docx-62-Unnamed_0

Genes (12): GHSR, GINS1, GIPC3, GJA1, GJA3, GJA5, GJA8, GJB1, GJB2, GJB3, GJB4, GJB6
Column: Supplementary_material-Suppl.2-s2.docx-63-GHRHR

Genes (20): GK, GLA, GLB1, GLDC, GLDN, GLE1, GLI2, GLI3, GLIS2, GLIS3, GLMN, GLRA1, GLRB, GLRX5, GLUD1, GLUL, GLYCTK, GM2A, GMNN, GMPPA
Column: Supplementary_material-Suppl.2-s2.docx-64-GJC2

Genes (14): GNA11, GNAI2, GNAI3, GNAL, GNAO1, GNAQ, GNAS, GNAT1, GNAT2, GNB1, GNB3, GNB4, GNB5, GNE
Column: Supplementary_material-Suppl.2-s2.docx-65-GMPPB

Genes (26): GNPAT, GNPTAB, GNPTG, GNRH1, GNRHR, GNS, GORAB, GOSR2, GOT1, GP1BA, GP1BB, GP6, GP9, GPAA1, GPC3, GPC6, GPD1, GPD1L, GPHN, GPI, GPIHBP1, GPNMB, GPR101, GPR143, GPR179, GPR68
Column: Supplementary_material-Suppl.2-s2.docx-66-GNMT

Genes (24): GPSM2, GPT2, GPX4, GREB1L, GREM2, GRHL2, GRHL3, GRHPR, GRIA3, GRIA4, GRID2, GRIK2, GRIN1, GRIN2A, GRIN2B, GRIN2D, GRIP1, GRK1, GRM1, GRM6, GRN, GRXCR1, GRXCR2, GSC
Column: Supplementary_material-Suppl.2-s2.docx-67-GPR88

Genes (21): GSS, GTF2E2, GTF2H5, GTPBP2, GTPBP3, GUCA1A, GUCA1B, GUCY1A1, GUCY2C, GUCY2D, GUF1, GUSB, GYG1, GYS1, GYS2, GZF1, H6PD, HAAO, HACE1, HADH, HADHA
Column: Supplementary_material-Suppl.2-s2.docx-68-GSN

Genes (15): HADHB, HAMP, HARS1, HARS2, HAX1, HBA1, HBA2, HBB, HBD, HBG1, HBG2, HCCS, HCFC1, HCN1, HCN4
Column: Supplementary_material-Suppl.2-s2.docx-69-Unnamed_0

Genes (18): HCRT, HDAC6, HDAC8, HECW2, HELLS, HEPACAM, HERC1, HERC2, HES7, HESX1, HEXA, HEXB, HFE, HFM1, HGD, HGF, HGSNAT, HJV
Column: Supplementary_material-Suppl.2-s2.docx-70-Unnamed_0

Genes (18): H1-4, HIKESHI, HINT1, HIVEP2, HK1, HLCS, HMBS, HMGB3, HMGCL, HMGCS2, HMOX1, HMX1, HNF1A, HNF1B, HNF4A, HNMT, HNRNPA1, HNRNPA2B1
Column: Supplementary_material-Suppl.2-s2.docx-71-HIBCH

Genes (21): HNRNPDL, HNRNPH2, HNRNPK, HNRNPU, HOGA1, HOMER2, HOXA1, HOXA11, HOXA13, HOXA2, HOXB1, HOXC13, HOXD10, HOXD13, HPCA, HPD, HPGD, HPRT1, HPS1, HPS3, HPS4
Column: Supplementary_material-Suppl.2-s2.docx-72-Unnamed_0

Genes (19): HPS6, HPSE2, HR, HRAS, HRG, HSD11B1, HSD11B2, HSD17B10, HSD17B3, HSD17B4, HSD3B2, HSD3B7, HSF4, HSPA9, HSPB1, HSPB3, HSPB8, HSPD1, HSPG2
Column: Supplementary_material-Suppl.2-s2.docx-73-HPS5

Genes (21): CILK1, HTR1A, HTRA1, HTRA2, HTT, HUWE1, HYAL1, HYDIN, HYLS1, IARS1, IARS2, IBA57, ICOS, IDH2, IDH3B, IDS, IDUA, IER3IP1, IFIH1, IFITM5, IFNAR2
Column: Supplementary_material-Suppl.2-s2.docx-74-Unnamed_0

Genes (20): IFNGR1, IFNGR2, IFT122, IFT140, IFT172, IFT27, IFT43, IFT52, IFT57, IFT74, IFT80, IFT81, IGBP1, IGF1, IGF1R, IGF2, IGF2R, IGFALS, IGFBP7, IGHMBP2
Column: Supplementary_material-Suppl.2-s2.docx-75-Unnamed_0

Genes (21): IGSF1, IGSF3, IHH, IKBKB, IKBKG, IKZF1, IL10RA, IL10RB, IL11RA, IL12B, IL12RB1, IL17F, IL17RA, IL17RC, IL17RD, IL1RAPL1, IL1RN, IL21, IL21R, IL2RA, IL2RG
Column: Supplementary_material-Suppl.2-s2.docx-76-IGLL1

Genes (22): BPNT2, IL36RN, IL7R, ILDR1, IMPA1, IMPDH1, IMPG1, IMPG2, INF2, ING1, INPP5E, INPP5K, INPPL1, INS, INSL3, INSR, INTU, INVS, IQCB1, IQCE, IQSEC2, IRAK4
Column: Supplementary_material-Suppl.2-s2.docx-77-IL31RA

Genes (20): CRPPA, IRF1, IRF2BP2, IRF6, IRF7, IRF8, IRX5, ISCA1, ISCA2, ISCU, ISG15, ITCH, ITGA2B, ITGA3, ITGA6, ITGA7, ITGA8, ITGB2, ITGB3, ITGB4
Column: Supplementary_material-Suppl.2-s2.docx-78-Unnamed_0

Genes (19): ITGB6, ITK, ITM2B, ITPA, ITPR1, ITPR2, IVD, IYD, JAG1, JAGN1, JAK2, JAK3, JAM3, JPH1, JPH2, JPH3, JUP, KANK1, KANK2
Column: Supplementary_material-Suppl.2-s2.docx-79-Unnamed_0

Genes (21): KANSL1, KARS1, KAT6A, KAT6B, KATNB1, KBTBD13, KCNA1, KCNA2, KCNA5, KCNB1, KCNC1, KCNC3, KCND3, KCNE1, KCNE2, KCNE3, KCNH1, KCNH2, KCNJ1, KCNJ10, KCNJ11
Column: Supplementary_material-Suppl.2-s2.docx-80-Unnamed_0

Genes (20): KCNJ13, KCNJ2, KCNJ5, KCNJ6, KCNK3, KCNK9, KCNMA1, KCNN4, KCNQ1, KCNQ2, KCNQ3, KCNQ4, KCNQ5, KCNT1, KCNT2, KCNV2, KCTD1, KCTD17, KCTD7, KDF1
Column: Supplementary_material-Suppl.2-s2.docx-81-Unnamed_0

Genes (23): BLTP1, KATNIP, KDM5C, KDM6A, KDR, KDSR, KERA, KHDC3L, KIAA0586, KIAA0753, KIDINS220, KIF11, KIF14, KIF1A, KIF1B, KIF1C, KIF21A, KIF22, KIF2A, KIF4A, KIF5A, KIF5C, KIFBP
Column: Supplementary_material-Suppl.2-s2.docx-82-KDM1A

Genes (18): KISS1, KISS1R, KIT, KITLG, KIZ, KL, KLC2, KLF1, KLF11, KLF6, KLHL10, KLHL15, KLHL24, KLHL3, KLHL40, KLHL41, KLHL7, KLK4
Column: Supplementary_material-Suppl.2-s2.docx-83-KIF7

Genes (13): KLLN, KMT2A, KMT2B, KMT2C, KMT2D, KMT5B, KNL1, KPTN, KRAS, KREMEN1, KRIT1, KRT1, KRT10
Column: Supplementary_material-Suppl.2-s2.docx-84-KLKB1

Genes (16): KRT13, KRT14, KRT16, KRT17, KRT18, KRT2, KRT25, KRT3, KRT4, KRT5, KRT6A, KRT6B, KRT6C, KRT71, KRT74, KRT8
Column: Supplementary_material-Suppl.2-s2.docx-85-KRT12

Genes (19): KRT83, KRT85, KRT86, KRT9, KY, KYNU, L1CAM, L2HGDH, LAGE3, LAMA1, LAMA2, LAMA3, LAMA4, LAMB1, LAMB2, LAMB3, LAMC2, LAMC3, LAMP2
Column: Supplementary_material-Suppl.2-s2.docx-86-KRT81

Genes (22): LARGE1, LARP7, LARS1, LARS2, LAS1L, LAT, LBR, LCA5, LCAT, LCK, LCT, LDB3, LDHA, LDLR, LDLRAP1, LEF1, LEMD2, LEMD3, LEP, LEPR, LFNG, LGI1
Column: Supplementary_material-Suppl.2-s2.docx-87-LAMTOR2

Genes (22): LHB, LHCGR, LHFPL5, LHX3, LHX4, LIAS, LIFR, LIG4, LIM2, LIMS2, LINS1, LIPA, LIPC, LIPE, LIPH, LIPN, LIPT1, LIPT2, LITAF, LMAN1, LMAN2L, LMBR1
Column: Supplementary_material-Suppl.2-s2.docx-88-LGI4

Genes (14): LMBRD1, LMF1, LMNA, LMNB1, LMNB2, LMOD3, LMX1B, LONP1, LOX, LOXHD1, LPAR6, LPIN1, LPIN2, LPL
Column: Supplementary_material-Suppl.2-s2.docx-89-Unnamed_0

Genes (18): DNAAF11, LRAT, LRBA, LRIG2, LRIT3, LRMDA, LRP1, LRP2, LRP4, LRP5, LRP6, LRPAP1, LRPPRC, LRRC8A, LRSAM1, LRTOMT, LSS, LTBP2
Column: Supplementary_material-Suppl.2-s2.docx-90-LPP

Genes (26): LTBP3, LTBP4, LYRM4, LYRM7, LYST, LYZ, LZTFL1, LZTR1, LZTS1, MAB21L2, MAD1L1, MAD2L2, MAF, MAFA, MAFB, MAG, MAGED2, MAGEL2, MAGI2, MAGT1, MAK, MALT1, MAML2, MAMLD1, MAN1B1, MAN2B1
Column: Supplementary_material-Suppl.2-s2.docx-91-Unnamed_0

Genes (19): MAOA, MAP2K1, MAP2K2, MAP3K1, MAP3K20, MAP3K7, MAP3K8, MAPKAPK3, MAPKBP1, MAPRE2, MAPT, MARS2, MARVELD2, MASP1, MASP2, MAT1A, MATN3, MATR3, MBD5
Column: Supplementary_material-Suppl.2-s2.docx-92-MANBA

Genes (22): MBTPS2, MC2R, MC4R, MCC, MCCC1, MCCC2, MCEE, MCFD2, MCM2, MCM4, MCM5, MCM6, MCM8, MCM9, MCOLN1, MCPH1, MDH2, MECOM, MECP2, MECR, MED12, MED13L
Column: Supplementary_material-Suppl.2-s2.docx-93-MBOAT7

Genes (19): MED17, MED23, MED25, MEF2C, MEFV, MEGF10, MEGF8, MEIOB, MEIS2, MEN1, MEOX1, MERTK, MESP2, MET, METTL23, MFAP5, MFF, MFN2, MFRP
Column: Supplementary_material-Suppl.2-s2.docx-94-Unnamed_0

Genes (19): MFSD2A, MFSD8, MGAT2, MGME1, MGP, MIB1, MICU1, MID1, MID2, MINPP1, MIP, MIPEP, MITF, MKKS, MKRN3, MKS1, MLC1, MLH1, MRTFA
Column: Supplementary_material-Suppl.2-s2.docx-95-Unnamed_0

Genes (24): MLLT10, MLPH, MLYCD, MMAA, MMAB, MMACHC, MMADHC, MME, MMP1, MMP13, MMP14, MMP19, MMP2, MMP20, MMP21, MMP9, MN1, MNX1, MOCOS, MOCS1, MOCS2, MOG, MOGS, MORC2
Column: Supplementary_material-Suppl.2-s2.docx-96-MLH3

Genes (21): MPDU1, MPDZ, MPI, MPIG6B, MPL, MPLKIP, MPO, MPV17, MPZ, MRAP, MRE11, MRPL3, MRPL44, MRPS16, MRPS2, MRPS22, MRPS34, MRPS7, MS4A1, MSH2, MSH3
Column: Supplementary_material-Suppl.2-s2.docx-97-MPC1

Genes (20): MSH5, MSH6, MSMO1, MSN, MSR1, MSRB3, MSTN, MSTO1, MSX1, MSX2, MTAP, MTFMT, MTHFD1, MTHFR, MTM1, MTMR2, MTO1, MTOR, MTPAP, MTR
Column: Supplementary_material-Suppl.2-s2.docx-98-Unnamed_0

Genes (19): MMUT, MTRR, MTTP, MUC1, MUSK, MUTYH, MVD, MVK, MXI1, MYBPC1, MYBPC3, MYC, MYCN, MYD88, MYF6, MYH11, MYH14, MYH2, MYH3
Column: Supplementary_material-Suppl.2-s2.docx-99-Unnamed_0

Genes (18): MYH6, MYH7, MYH8, MYH9, MYL2, MYL3, MYL4, MYLK, MYLK2, MYMK, MYO15A, MYO18B, MYO1E, MYO3A, MYO5A, MYO5B, MYO6, MYO7A
Column: Supplementary_material-Suppl.2-s2.docx-100-Unnamed_0

Genes (21): ASPNAT, MYOC, MYOT, MYOZ2, MYPN, MYT1L, NAA10, NAA15, NACC1, NADK2, NAGA, NAGLU, NAGS, NALCN, NANOS1, NANS, NARS2, NAXE, NBAS, NBEAL2, NBN
Column: Supplementary_material-Suppl.2-s2.docx-101-Unnamed_0

Genes (28): NCAPD2, NCAPD3, NCAPH, NCF1, NCF2, NCF4, NCSTN, NDE1, NDN, NDP, NDRG1, NDST1, NDUFA1, NDUFA10, NDUFA11, NDUFA12, NDUFA13, NDUFA2, NDUFA9, NDUFAF1, NDUFAF2, NDUFAF3, NDUFAF4, NDUFAF5, NDUFAF6, NDUFB11, NDUFB3, NDUFB9
Column: Supplementary_material-Suppl.2-s2.docx-102-Unnamed_0

Genes (21): NDUFS2, NDUFS3, NDUFS4, NDUFS6, NDUFS7, NDUFS8, NDUFV1, NDUFV2, NEB, NECAP1, NECTIN1, NECTIN4, NEDD4L, NEFH, NEFL, NEK1, NEK2, NEK8, NEK9, NEU1, NEUROD1
Column: Supplementary_material-Suppl.2-s2.docx-103-NDUFS1

Genes (22): NEXMIF, NEXN, NF1, NF2, NFE2L2, NFIA, NFIX, NFKB1, NFKB2, NFKBIA, NFU1, NGF, NGLY1, NHEJ1, NHLRC1, NHP2, NHS, NIN, NIPA1, NIPAL4, NIPBL, NKX2-1
Column: Supplementary_material-Suppl.2-s2.docx-104-NEUROG3

Genes (16): NKX2-5, NKX2-6, NKX3-2, NKX6-2, NLGN4X, NLRC4, NLRP1, NLRP12, NLRP3, NLRP7, NME1, NME8, NMNAT1, NNT, NOBOX, NOD2
Column: Supplementary_material-Suppl.2-s2.docx-105-Unnamed_0

Genes (18): NODAL, NOG, NOL3, NONO, NOP10, NOP56, NOTCH1, NOTCH2, NOTCH3, NPC1, NPC2, NPHP1, NPHP3, NPHP4, NPHS1, NPHS2, NPM1, NPPA
Column: Supplementary_material-Suppl.2-s2.docx-106-Unnamed_0

Genes (15): NPRL2, NPRL3, NR0B1, NR0B2, NR1H4, NR2E3, NR2F1, NR2F2, NR3C1, NR3C2, NR4A3, NR5A1, NRAS, NRL, NRXN1
Column: Supplementary_material-Suppl.2-s2.docx-107-NPR2

Genes (26): NSD3, NSDHL, NSMCE2, NSMCE3, NSMF, NSUN2, NT5C2, NT5C3A, NT5E, NTF4, NTHL1, NTRK1, NTRK2, NUBPL, NUMA1, NUP107, NUP155, NUP205, NUP214, NUP62, NUP93, NUS1, NYX, OAT, OBSL1, OCA2
Column: Supplementary_material-Suppl.2-s2.docx-108-NSD1

Genes (17): OCLN, OCRL, OFD1, OGG1, OGT, OPA1, OPA3, OPHN1, OPLAH, OPN1LW, OPN1MW, OPN1SW, OPTN, ORAI1, ORC1, ORC4, ORC6
Column: Supplementary_material-Suppl.2-s2.docx-109-Unnamed_0

Genes (27): OSGEP, OSMR, OSTM1, OTC, OTOA, OTOF, OTOG, OTOGL, OTUD6B, OTULIN, OTX2, OVOL2, OXCT1, P2RX2, P2RY12, P3H1, P3H2, P4HA2, P4HB, PABPN1, PACS1, PACS2, PADI3, PADI6, PAFAH1B1, PAH, PAK3
Column: Supplementary_material-Suppl.2-s2.docx-110-OSBPL2

Genes (15): PAM16, PANK2, PAPSS2, PARK7, PARN, PATL2, PAX1, PAX2, PAX3, PAX4, PAX6, PAX7, PAX8, PAX9, PBX1
Column: Supplementary_material-Suppl.2-s2.docx-111-PALB2

Genes (25): PCBD1, PCCA, PCCB, PCDH12, PCDH15, PCDH19, PCK1, PCLO, PCNA, PCNT, PCSK1, PCSK9, PCYT1A, PDCD10, PDE10A, PDE11A, PDE3A, PDE4D, PDE6A, PDE6B, PDE6C, PDE6D, PDE6G, PDE6H, PDE8B
Column: Supplementary_material-Suppl.2-s2.docx-112-PC

Genes (19): PDGFB, PDGFRA, PDGFRB, PDGFRL, PDHA1, PDHB, PDHX, PDK3, PDP1, PDSS1, PDSS2, PDX1, PDYN, PDZD7, PEPD, PER2, PER3, PET100, PEX1
Column: Supplementary_material-Suppl.2-s2.docx-113-Unnamed_0

Genes (21): PEX11B, PEX12, PEX13, PEX14, PEX16, PEX19, PEX2, PEX26, PEX3, PEX5, PEX6, PEX7, PFKM, PFN1, PGAM2, PGAP1, PGAP2, PGAP3, PGK1, PGM1, PGM3
Column: Supplementary_material-Suppl.2-s2.docx-114-PEX10

Paper: PMC10425715 (part 1 of 2)
